Source: Rummagene, which extracts columns of genes from supplementary tables. Genes are given as human symbols even where the study used another organism, and not in the table's order.

Genes (6): KRT9, KRT7, KRT3, KRT10, KRT5, KRT4
Column: pgph.0003346.s001.docx-0-Unnamed_0

Paper: PMC11373813
